Source: Rummagene, which extracts columns of genes from supplementary tables. Genes are given as human symbols even where the study used another organism, and not in the table's order.

Genes (7): SOD1, TRAF3IP2, EEF2, RPL10, GAPDH, CCL4, TUB
Column: pone.0084730.pdf-2-aTotal; pone.0084730.pdf-2-Hemolymph; pone.0084730.pdf-2-Unnamed_5; pone.0084730.pdf-2-Midgut; pone.0084730.s001.doc-0-1; and 6 more
Caption: male and female samples than in others samples. All ranking results are summarized in **Table S1**  Ranking of candidate reference genes according to their stability value using BestKeeper, geNorm, and NormFinder analyses. Candidates are listed from top to bottom in order of decreasing expression stability.(DOC)  Click here for additional data file

Genes (6): SOD1, CCL4, RPL10, GAPDH, EEF2, TRAF3IP2
Column: pone.0084730.pdf-3-The_best-ranking

Paper: PMC3893131
